Paper: PMC10734666
Source: Rummagene, which extracts columns of genes from supplementary tables. Genes are given as human symbols even where the study used another organism, and not in the table's order.

Column: ijo-64-02-05598.nxml--Gene_symbol
Caption: sec, and extension at 72°C for 20 sec. The primer sequences are listed in **Table I**  Sequences of primersHOXC10MMP7MycAxin2METTL3IGF2BP1IGF2BP3RPS15AADAM17β-actin
Genes (7): ADAM17, HOXC10, IGF2BP1, IGF2BP3, METTL3, MMP7, RPS15A
